Gene lists read by software from the paper's tables and supplementary files (Rummagene). Names were converted to human gene symbols, whatever the organism studied; row order is not kept.

Genes (16): ANXA13, BCL11B, FAM91A1, LRATD2, MAK16, MTBP, MYC, NTAQ1, NTSR1, POFUT3, POU5F1B, RNF139, SLC30A8, TATDN1, TSC2, UNC5D
Column: aging-12-104047-s003.xlsx-Table_S2A_Multi-omics_drivers-Unnamed_1
Caption: genes and 88 microRNAs, of which 166 genes were not reported previously (Figure 1A, **Supplementary Table 2**)

Genes (187): ABCB11, ABCG2, ABCG5, ABCG8, ACOT12, ACOT4, ACSL5, ADRB2, AGXT, AKNA, ALB, ALDOB, AMT, ANKS4B, ANXA13, APOA2, APOA5, APOC1, APOC2, APOC3, APOC4, APOL1, ARHGEF26, ARL14, ARL4C, ASF1A, ASGR2, BAAT, BAK1, BBS7, BCL6, BCO2, BHLHE40, C9orf152, CCL16, CCNE1, CD302, CDCA4, CDO1, CLDN7, CNDP2, CPN2, CRIP3, CSNK1E, CYBA, CYP4A11, DAO, DGLUCY, DYRK1B, F2, FGFR3, FGG, FITM1, FNDC4, FOXRED1, FRAT1, FUOM, G6PC1, GCKR, GDF15, GLS, GLUL, GLYATL1, GPR75, GPT, GPX2, GTSF1, H2BC9, H3C6, HMGCS2, HNF1A, HNF4A, HP, HPX, HYAL1, IFITM1, IFNGR2, IL18, INHBC, IRF1, ITIH2, KCNJ8, KLHDC7B, KLKB1, LDHB, LIME1, LXN, MAT1A, MAT2B, MUC13, NHERF2, NKAPL, NKD1, NPM3, NUDT19, OAF, OAS2, ODAM, OPN3, ORM2, PAH, PALMD, PCSK6, PDZK1, PHYHD1, PLA2G12B, PLAAT4, PMAIP1, PPP1R3C, PRCP, PSMG3, PTGR1, PUF60, RAB25, RAB4A, RANBP3L, RARRES2, RBM4, RCAN3, REC8, RTP3, RTP4, SAA4, SACK1G, SCCPDH, SDS, SELENBP1, SERPINA3, SERPINA5, SERPINB1, SERPINC1, SERPINE1, SERPINF1, SFN, SIRAL2, SLC10A1, SLC10A5, SLC13A5, SLC22A9, SLC25A24, SLC46A1, SLC47A1, SLC9B2, SLC9D1, SNORC, SOX9, SP140L, SPARCL1, SPP1, STAT1, STAT5A, SULT1B1, TAPBPL, TAT, TBCE, TDO2, TERT, TF, TFCP2, THRSP, TRIM11, TTC23, TTC36, UBXN2B, UGT2B10, UGT2B4, UGT2B7, USP44, VAMP8, XAF1, ZDHHC13, ZGPAT, ZNF14, ZNF197, ZNF211, ZNF257, ZNF480, ZNF492, ZNF517, ZNF568, ZNF577, ZNF583, ZNF595, ZNF665, ZNF829, ZNF879, ZNF93
Column: aging-12-104047-s003.xlsx-Table_S2A_Multi-omics_drivers-Unnamed_2
Caption: genes and 88 microRNAs, of which 166 genes were not reported previously (Figure 1A, **Supplementary Table 2**)

Genes (99): ADH1B, AHR, ALB, ARID1A, ARID2, ARID5B, AXIN1, BACH1, BACH2, BPTF, BRINP3, CACNA2D4, CCNE1, CDKN2A, CDKN2B, CEBPA, CEBPB, COL11A1, CTNNB1, CUX1, CYP2E1, DDIT3, E2F1, E2F2, E2F3, E2F4, E2F5, EGR1, EGR2, EGR3, EP300, ESR1, FCRL1, FN1, FOS, FOXC1, FOXF2, FOXO1, G6PC1, GATA3, GATA6, HLF, HNF1A, HNF4A, HSF1, HSF2, IRF1, IRF7, JAK1, JUNB, JUND, KLF12, LHX3, MAP2K3, MEF2A, MYB, MYC, MZF1, NCOR1, NFATC1, NFATC2, NFATC4, NFE2, NFE2L1, NFE2L2, NFIC, NFKB1, NFYA, NKX3-1, NR2F2, NR3C1, PBX1, POU2F1, POU2F2, RB1, REL, ROCK1, RORA, RPL22, RPS6KA3, RUNX1, SLC10A1, SOX9, SRCAP, SRF, STAT1, STAT2, STAT3, STAT5A, TAL1, TBP, TCF4, TFAP4, TGIF1, TOPORS, TSC1, USF1, XBP1, ZBTB6
Column: aging-12-104047-s003.xlsx-Table_S2A_Multi-omics_drivers-Unnamed_3
Caption: genes and 88 microRNAs, of which 166 genes were not reported previously (Figure 1A, **Supplementary Table 2**)

Genes (291): ABCB11, ABCG2, ABCG5, ABCG8, ACOT12, ACOT4, ACSL5, ADH1B, ADRB2, AGXT, AHR, AKNA, ALB, ALDOB, AMT, ANKS4B, ANXA13, APOA2, APOA5, APOC1, APOC2, APOC3, APOC4, APOL1, ARHGEF26, ARID1A, ARID2, ARID5B, ARL14, ARL4C, ASF1A, ASGR2, AXIN1, BAAT, BACH1, BACH2, BAK1, BBS7, BCL11B, BCL6, BCO2, BHLHE40, BPTF, BRINP3, C9orf152, CACNA2D4, CCL16, CCNE1, CD302, CDCA4, CDKN2A, CDKN2B, CDO1, CEBPA, CEBPB, CLDN7, CNDP2, COL11A1, CPN2, CRIP3, CSNK1E, CTNNB1, CUX1, CYBA, CYP2E1, CYP4A11, DAO, DDIT3, DGLUCY, DYRK1B, E2F1, E2F2, E2F3, E2F4, E2F5, EGR1, EGR2, EGR3, EP300, ESR1, F2, FAM91A1, FCRL1, FGFR3, FGG, FITM1, FN1, FNDC4, FOS, FOXC1, FOXF2, FOXO1, FOXRED1, FRAT1, FUOM, G6PC1, GATA3, GATA6, GCKR, GDF15, GLS, GLUL, GLYATL1, GPR75, GPT, GPX2, GTSF1, H2BC9, H3C6, HLF, HMGCS2, HNF1A, HNF4A, HP, HPX, HSF1, HSF2, HYAL1, IFITM1, IFNGR2, IL18, INHBC, IRF1, IRF7, ITIH2, JAK1, JUNB, JUND, KCNJ8, KLF12, KLHDC7B, KLKB1, LDHB, LHX3, LIME1, LRATD2, LXN, MAK16, MAP2K3, MAT1A, MAT2B, MEF2A, MTBP, MUC13, MYB, MYC, MZF1, NCOR1, NFATC1, NFATC2, NFATC4, NFE2, NFE2L1, NFE2L2, NFIC, NFKB1, NFYA, NHERF2, NKAPL, NKD1, NKX3-1, NPM3, NR2F2, NR3C1, NTAQ1, NTSR1, NUDT19, OAF, OAS2, ODAM, OPN3, ORM2, PAH, PALMD, PBX1, PCSK6, PDZK1, PHYHD1, PLA2G12B, PLAAT4, PMAIP1, POFUT3, POU2F1, POU2F2, POU5F1B, PPP1R3C, PRCP, PSMG3, PTGR1, PUF60, RAB25, RAB4A, RANBP3L, RARRES2, RB1, RBM4, RCAN3, REC8, REL, RNF139, ROCK1, RORA, RPL22, RPS6KA3, RTP3, RTP4, RUNX1, SAA4, SACK1G, SCCPDH, SDS, SELENBP1, SERPINA3, SERPINA5, SERPINB1, SERPINC1, SERPINE1, SERPINF1, SFN, SIRAL2, SLC10A1, SLC10A5, SLC13A5, SLC22A9, SLC25A24, SLC30A8, SLC46A1, SLC47A1, SLC9B2, SLC9D1, SNORC, SOX9, SP140L, SPARCL1, SPP1, SRCAP, SRF, STAT1, STAT2, STAT3, STAT5A, SULT1B1, TAL1, TAPBPL, TAT, TATDN1, TBCE, TBP, TCF4, TDO2, TERT, TF, TFAP4, TFCP2, TGIF1, THRSP, TOPORS, TP53, TRIM11, TSC1, TSC2, TTC23, TTC36, UBXN2B, UGT2B10, UGT2B4, UGT2B7, UNC5D, USF1, USP44, VAMP8, XAF1, XBP1, ZBTB6, ZDHHC13, ZGPAT, ZNF14, ZNF197, ZNF211, ZNF257, ZNF480, ZNF492, ZNF517, ZNF568, ZNF577, ZNF583, ZNF595, ZNF665, ZNF829, ZNF879, ZNF93
Column: aging-12-104047-s003.xlsx-Table_S2A_Multi-omics_drivers-Unnamed_5
Caption: genes and 88 microRNAs, of which 166 genes were not reported previously (Figure 1A, **Supplementary Table 2**)

Genes (170): ABCG2, ADH7, AFP, AKAP10, AKAP8, AKAP8L, ALDH3A1, ALDH3A2, ANKRD17, ANXA13, ARC, ARHGAP24, ATAD2, BCL11B, BRD4, C14orf132, C8orf76, CCDC102B, CCDC25, CCDC68, CCND1, CCNE1, CDH4, CEBPA, CELSR1, CHRNA2, CNOT6L, COL14A1, COLEC10, COX18, CSMD3, CXCL2, CYC1, DAB2IP, DCST1, DCST2, DCTN6, DENND3, DNAAF11, DSCC1, DUSP26, EFNA3, EML1, ENPP2, EPHX2, EPPK1, ESCO2, EXOSC4, EXT1, FAM91A1, FBXO15, FBXO32, FER1L6, FLRT3, FRAS1, GINS4, GLI4, GOLGA7, GOT1L1, GPC6, GPR20, GRINA, GSDMC, HIVEP1, HMBOX1, IFI27L2, KAT6A, KHDRBS3, KLHL38, LEPROTL1, LPAR1, LRATD2, LTO1, LY6D, LY6K, LYNX1, MACROD2, MAK16, MAL2, MAPK15, MBOAT4, MET, MRPL1, MSANTD1, MTSS1, MYC, NDUFB9, NIPSNAP3A, NQO2, NRBP2, NTAQ1, NTSR1, NUGGC, OPLAH, OSBPL2, PAQR3, PARP10, PBK, PF4V1, PHF19, PIWIL2, PLAC8, PLD5, PLEC, POFUT3, POU5F1B, PPP1R13B, PRDM8, PSD3, PTK2B, PTK6, PTP4A1, RAB17, RASAL3, RASSF6, RGS7, RIPK1, RNF122, RNF139, SACK1A, SAMD12, SCARA3, SCARA5, SERPINA11, SERPINA12, SERPINA4, SERPINA5, SERPINB6, SERPINB9, SHARPIN, SHROOM3, SLC30A8, SLC35B3, SLC47A1, SLC47A2, SLC5A10, SLC7A10, SMIM13, SOCS6, SOWAHB, SPATC1, SPECC1, ST3GAL4, ST7, TAF2, TATDN1, TCF4, TECRL, TERT, THEM6, TIMM21, TMPRSS11D, TNFRSF10B, TNFRSF11B, TRAPPC9, TSNARE1, TTC23, TTI2, TUBB2A, TUBB2B, TXNL1, TYW2, UBXN8, WASHC5, WDR64, WIZ, WRN, ZBTB7B, ZHX1, ZHX2
Column: aging-12-104047-s003.xlsx-Table_S2B_CNV_drivers-Supplemental_Table_2B_Drivers_selected_only_by_copy_number_variations
Caption: genes and 88 microRNAs, of which 166 genes were not reported previously (Figure 1A, **Supplementary Table 2**)

Genes (116): ACOT4, ACSL5, AKNA, AKR1C8, ALB, AMBP, AOX1, APOA5, APOC3, APOC4, APOL3, ARL14, ASF1A, ASGR2, BCL6, BST2, C3orf18, CCL16, CD14, CD27, CDO1, CMBL, CPN2, CRIP3, CSNK1E, CYBA, CYP27A1, DAO, DKK4, DQX1, DYNLT5, ENPP5, F2, FABP1, FAM124B, FGG, FUOM, GCKR, GLUL, GLYATL1, GPT, GPX2, GTSF1, H2BC9, H3C6, HNF4A, HP, HPX, HYAL1, IFITM1, INHBE, KLKB1, LDHB, LIME1, LIPG, LXN, MAFB, MAT1A, MAT2B, MUC13, NAGA, NHERF2, NKAPL, NKD1, ORM2, OSBPL9, PDZK1, PHYHD1, PLA2G12B, PRAME, PRCP, PSMG3, PTGR1, RAB25, RANBP3L, RCAN3, RNF135, RTP3, RTP4, SAA4, SDR42E1, SERPINC1, SERPINF1, SFN, SLC10A5, SLC22A9, SLC47A1, SLC9B2, SNORC, SNX7, SP100, SP140L, SPARCL1, SPP1, TAPBPL, TDO2, TERT, TF, TFCP2, THRSP, TMEM220, TP53I13, TSTD1, UGT2B10, VAMP8, VEGFB, XAF1, ZDHHC13, ZFP28, ZFP37, ZNF14, ZNF197, ZNF492, ZNF568, ZNF879, ZNF93
Column: aging-12-104047-s003.xlsx-Table_S2C_Methylation_drivers-Supplemental_Table_2C_Drivers_selected_only_by_DNA_methylation
Caption: genes and 88 microRNAs, of which 166 genes were not reported previously (Figure 1A, **Supplementary Table 2**)

Genes (46): ADH1B, AHR, ALB, ARID2, BPTF, CCNE1, CEBPB, COL11A1, CYP2E1, E2F1, E2F2, E2F3, EGR2, EGR3, EP300, ESR1, FOXF2, G6PC1, GATA6, HLF, HNF1A, HNF4A, HSF1, HSF2, IRF1, MEF2A, MYC, MZF1, NCOR1, NFATC1, NFE2, NFIC, NFYA, POU2F2, REL, ROCK1, RORA, RUNX1, SLC10A1, SRCAP, TAL1, TCF4, TGIF1, TOPORS, TSC1, ZBTB6
Column: aging-12-104047-s003.xlsx-Table_S2F_TFs_drivers-Supplemental_Table_2F_Drivers_selected_only_by_transcription_factors
Caption: genes and 88 microRNAs, of which 166 genes were not reported previously (Figure 1A, **Supplementary Table 2**)

Genes (68): ADGRF1, AHCTF1, ALB, ALMS1, APOB, AR, ARID1A, ARID2, ATXN1, AXDND1, AXIN1, BAP1, BAZ2A, BRD7, CCNA2, CDC27, CDKN2A, CELA1, CEP164, CNGA3, COG2, CREB3L3, CTNNB1, DENND4B, DNAJC28, DYRK1A, EEF1A1, FILIP1, FOXI1, FZR1, GJB1, H6PD, HLA-DPB1, HNRNPL, IDH1, IL6ST, JAK1, KCNN3, KCTD20, KRT10, KRT2, KRTAP5-7, LFNG, NBEA, NFE2L2, NRDC, NUCB2, NUTM2F, PARP1, PDZD4, PIK3CA, PLA2G3, PROSER3, PTEN, RB1, RBM10, RPS6KA3, RXRB, SPHK1, TAF1B, TCEAL6, TCHH, TNPO1, TP53, TRIOBP, TSC2, VPS4B, ZNF512B
Column: aging-12-104047-s002.xlsx-Table_S1A_-_SMG-Supplemental_Table_1A_Significant_mutated_gene_SMG_from_he_Broad_Institute_TCGA_Data_Portal_q-value_0_1
Caption: methylated genes, 196 differentially expressed microRNAs, 121 transcription factors, and 76 HCC associated genes (**Supplementary Table 1**)

Genes (526): ABCB11, ABCB6, ABCG5, ABCG8, ACADL, ACBD7, ACCS, ACOT12, ACOT4, ACP5, ACSL5, ACSM5, ACSS1, ACSS3, ACTL10, ACTRT3, ADH1C, ADH4, ADRB2, AFP, AGXT, AKNA, AKR1C8, AKR7A3, AKR7L, ALB, ALDH1A1, ALDH1L1, ALDH1L2, ALDH7A1, ALDH8A1, ALDOC, AMBP, AMT, ANGPTL6, ANKS4B, AOX1, APCS, APOA1, APOA2, APOA5, APOBEC3B, APOC1, APOC2, APOC3, APOC4, APOL1, APOL3, APOM, AQP1, ARHGEF26, ARL10, ARL14, ART4, ASF1A, ASGR2, ASNS, AXIN2, AZGP1, B3GNT8, BAAT, BAK1, BBS5, BBS7, BCHE, BCL2L10, BCL2L14, BCL2L15, BCL6, BHLHE40, BHMT, BHMT2, BMP2, BMP8A, BSCL2, BST2, C18orf54, C19orf33, C1QTNF3, C1S, C1orf74, C3orf18, C5orf58, C9orf152, CA14, CABYR, CAD, CALML3, CAPS, CARD6, CAV2, CBLN3, CCDC112, CCDC170, CCL16, CCL28, CCNI2, CCNJ, CD14, CD27, CD302, CD40, CD74, CDC25B, CDO1, CDS1, CENPV, CFAP91, CFH, CGAS, CHMP4A, CIART, CIBAR1, CLDN7, CLIP4, CMBL, CMTM3, CMYA5, CNKSR1, CPN2, CRIP3, CRP, CSNK1E, CTHRC1, CYBA, CYP17A1, CYP1A1, CYP27A1, CYP2D7, CYP4A11, CYP7A1, CYP7B1, DAO, DEF6, DEPDC7, DERL3, DGLUCY, DHDH, DKK3, DKK4, DLK2, DMGDH, DMRTA1, DNAJC4, DQX1, DYDC1, DYNLT5, DYRK1B, EHHADH, EID3, ELOVL3, ENO3, ENPP5, ENPP7, EPCAM, ERO1B, F13B, F2, F2RL2, FABP1, FAM111A, FAM124B, FAM169A, FAM221A, FASLG, FASN, FBLL1, FBXL2, FBXO27, FCHSD1, FES, FGG, FGL2, FITM1, FKBP11, FMO3, FN1, FNDC4, FRAT1, FUOM, FUT4, FUZ, FXYD1, FZD8, G0S2, GATM, GBP3, GCA, GCKR, GDF15, GIMAP2, GLRX, GLS, GLUL, GLYATL1, GNB4, GPR180, GPR75, GPT, GPX2, GPX7, GSTM1, GSTM3, GSTM5, GTSF1, GUCY1B1, H2AC25, H2AC8, H2BC9, H3C6, H4C11, H4C8, HDGFL3, HES4, HMGCS2, HNF4A, HP, HPDL, HPGD, HPX, HSD17B14, HSPA1B, HSPB6, HSPB9, HTR2B, HYAL1, HYI, ICAM1, IFI27, IFITM1, IFNGR2, IFNLR1, IGF1, IGFBP4, INHBC, INHBE, INPP5B, INTU, IRAK1BP1, IRF7, ITIH2, ITIH3, ITIH4, IVD, JAML, KCNJ8, KCTD14, KHNYN, KLF4, KLHDC8B, KLHDC9, KLKB1, KRT222, KRTCAP3, LAG3, LBP, LDHB, LDHC, LGALS2, LGALS3, LGALS4, LIME1, LIPG, LOC391322, LRFN4, LRIF1, LXN, LY6G5C, LY75, MAFB, MAP10, MAT1A, MAT2B, MBL2, MCHR1, MDK, MFSD2A, MIF, MINDY1, MKRN3, MLIP, MOGAT3, MORN4, MT1E, MT1M, MTERF1, MTHFD2, MUC13, MYO18B, MYOM1, NAGA, NAGS, NAPRT, NCR3LG1, NETO2, NHERF2, NHLRC1, NKAPL, NKD1, NMRAL1, NPM3, NQO1, NRSN2, NSUN7, NT5C3B, NT5E, NUDT12, NUDT19, NXPE3, OAS2, OAT, OCIAD2, ODAM, ORM2, OSBPL9, OSCP1, OXT, P2RX7, P4HTM, PAH, PALMD, PDZK1, PDZK1IP1, PHF10, PHYHD1, PIPOX, PISD, PKDCC, PLA2G12B, PLAAT4, PLEK, PLEK2, PLIN4, PLLP, PLOD2, PMAIP1, PON1, PON3, PPM1E, PPP1R14D, PPP1R36, PPP1R3C, PRAME, PRAP1, PRCP, PSMG3, PTGDR2, PTGR1, PZP, RAB25, RAB3D, RANBP3L, RARRES2, RASL11B, RBM4, RCAN3, REC8, RHOBTB3, RNF135, RPL39L, RTP3, RTP4, S100A16, S100P, SAA4, SCIMP, SCLT1, SDR42E1, SDS, SELENBP1, SELENOW, SERP2, SERPINA11, SERPINA3, SERPINC1, SERPINE1, SERPINF1, SFN, SGCB, SH3BGRL3, SH3RF2, SH3YL1, SHISAL2A, SLC10A5, SLC13A5, SLC16A11, SLC16A5, SLC17A1, SLC17A2, SLC1A4, SLC22A10, SLC22A3, SLC22A9, SLC25A24, SLC25A36, SLC2A10, SLC2A2, SLC30A10, SLC38A4, SLC46A1, SLC46A3, SLC47A1, SLC9B2, SLCO4C1, SLFN12, SNORC, SNX7, SP100, SP140L, SPAG8, SPARCL1, SPINK1, SPINT2, SPP1, SRI, ST8SIA3, STEAP2, SUSD3, SYNE4, TACSTD2, TAPBPL, TAT, TDO2, TERT, TF, TFCP2, THPO, THRSP, TINAGL1, TLDC2, TM4SF18, TMEM106A, TMEM107, TMEM139, TMEM171, TMEM176A, TMEM176B, TMEM220, TMEM97, TNFSF4, TP53I13, TRAIP, TREX1, TRIM38, TRIM59, TRPC1, TSPAN13, TSTD1, TTC23, TUBA3C, TUBA4A, TUSC1, TYMP, UBXN2B, UCP2, UGT2B10, UGT2B7, ULBP2, UPB1, USP44, VAMP5, VAMP8, VEGFB, VNN1, VNN2, XAF1, ZC2HC1A, ZDHHC13, ZFP28, ZFP37, ZFP82, ZNF132, ZNF14, ZNF141, ZNF197, ZNF211, ZNF233, ZNF257, ZNF296, ZNF300, ZNF334, ZNF35, ZNF354A, ZNF382, ZNF418, ZNF426, ZNF43, ZNF433, ZNF440, ZNF470, ZNF471, ZNF480, ZNF492, ZNF506, ZNF510, ZNF528, ZNF544, ZNF568, ZNF570, ZNF572, ZNF577, ZNF582, ZNF583, ZNF586, ZNF607, ZNF614, ZNF615, ZNF620, ZNF625, ZNF626, ZNF655, ZNF665, ZNF681, ZNF695, ZNF737, ZNF763, ZNF785, ZNF8, ZNF814, ZNF816, ZNF829, ZNF844, ZNF875, ZNF879, ZNF93, ZYG11A
Column: aging-12-104047-s002.xlsx-Table_S1C_-_DM_genes-Supplemental_Table_1C_Differential_methylated_DM_genes
Caption: methylated genes, 196 differentially expressed microRNAs, 121 transcription factors, and 76 HCC associated genes (**Supplementary Table 1**)

Genes (2003): AACS, AAK1, AASS, AATF, ABCA6, ABCB11, ABCC1, ABCC6, ABCD3, ABCG2, ABHD14B, ABHD18, ABHD2, ABHD4, ABI2, ABL2, ABLIM1, ACAA1, ACAA2, ACADL, ACADM, ACAT1, ACBD5, ACER2, ACOT13, ACOT2, ACOT9, ACOX1, ACP2, ACSL1, ACSL3, ACSL4, ACSL5, ACSL6, ACSM1, ACSM2A, ACSM2B, ACSS3, ACTB, ACTG1, ACTR1A, ACVR1, ACY1, ADAM17, ADAM28, ADAMTS1, ADAMTS8, ADAMTS9, ADAMTSL1, ADARB1, ADH1A, ADH1B, ADH5, ADI1, ADK, ADO, ADORA3, ADSS2, AFAP1L1, AFF1, AGFG1, AGMAT, AGXT2, AHCY, AHCYL1, AHR, AIMP1, AK2, AKAP11, AKT2, AKT3, AKTIP, ALAD, ALAS1, ALDH1A3, ALDH2, ALDH3A2, ALDH5A1, ALDH6A1, ALDH9A1, ALDOA, ALG1, ALG10B, ALG14, ALG3, ALS2, AMOTL2, AMPD1, ANAPC5, ANG, ANGPTL3, ANKFY1, ANKRD10, ANKRD13A, ANKRD13C, ANKRD24, ANKRD29, ANKRD36, ANKRD42, ANKRD46, ANKRD50, ANKS4B, ANKZF1, ANP32A, ANP32B, ANTXR1, ANXA11, ANXA6, AP1G1, AP1S1, AP1S2, AP2A1, AP3M2, APBA1, APBB2, APCDD1, API5, APOC1, APOH, APOL6, APOLD1, APRT, AQP6, AR, ARFGEF3, ARHGAP12, ARHGAP19, ARHGAP31, ARHGAP42, ARHGEF10, ARID3A, ARID3B, ARID4A, ARID5B, ARIH1, ARL4C, ARL8A, ARNT2, ARRDC4, ARSA, ARSD, ARSJ, ARSK, AS3MT, ASAP2, ASAP3, ASB13, ASGR1, ASGR2, ASPNAT, ASPSCR1, ASS1, ASXL1, ATG12, ATG16L1, ATL3, ATMIN, ATOX1, ATP1A1, ATP1B3, ATP5F1B, ATP6V0A1, ATP6V0D1, ATP6V0E1, ATP6V1F, ATP6V1G1, ATP7A, ATP7B, ATPAF1, ATXN7L1, ATXN7L3, AUP1, AUTS2, AVL9, AVPR1A, AXL, AZIN1, B2M, B3GALNT1, BAAT, BACE1, BAG1, BAG2, BAG3, BAMBI, BAP1, BAZ2A, BBX, BCAS4, BCAT1, BCL10, BCL2, BCL2L15, BHMT2, BICC1, BICD1, BIRC5, BKGD, BLCAP, BMAL1, BMAL2, BMERB1, BMP2K, BMP7, BMP8A, BMPR2, BMS1, BNC2, BNIP3, BNIP3L, BOK, BOLA1, BOLA2, BPNT2, BPTF, BRI3BP, BRWD1, BSDC1, BTBD3, BTF3L4, BTG2, BTN3A1, BTN3A2, BTN3A3, BTNL9, BTRC, BUB1B, C12orf76, C18orf54, C19orf53, C1QBP, C1QTNF6, C1S, C1orf198, C3, C6, C6orf132, C8A, C8G, C8orf33, C8orf76, CAB39L, CACNA1A, CADM1, CALHM5, CALM2, CALU, CAMK2N2, CAMK4, CAPN7, CAPNS1, CAPRIN1, CAPZA2, CAPZB, CASP4, CASS4, CAST, CAT, CAV1, CAVIN1, CBFA2T3, CBFB, CBR1, CBS, CBX3, CBX7, CC2D1A, CCDC117, CCDC149, CCDC32, CCDC43, CCDC47, CCDC6, CCDC80, CCDC86, CCDC93, CCN1, CCNA2, CCNB2, CCND1, CCND2, CCNE1, CCNF, CCNG1, CCNO, CCR6, CCT5, CCT6A, CD24, CD276, CD302, CD34, CD44, CD47, CD81, CD83, CD99L2, CDADC1, CDC14B, CDC20, CDC25A, CDC37L1, CDC42BPA, CDC42SE2, CDC7, CDCA4, CDCA7, CDCP1, CDH1, CDIPT, CDK19, CDK2, CDK4, CDK6, CDKL1, CDKN1A, CDKN1B, CDKN2D, CECR2, CELF2, CENPF, CENPH, CENPM, CEP135, CEP170, CEP55, CEP72, CEPT1, CERT1, CES2, CES3, CFHR2, CFI, CFL2, CHCHD4, CHD9, CHEK1, CHMP1B, CHPT1, CHRFAM7A, CHST12, CHST15, CHST3, CHSY3, CHTF8, CHURC1, CIAO1, CIITA, CILK1, CKS1B, CKS2, CLCN3, CLEC11A, CLIC1, CLIP4, CLPB, CLSPN, CLSTN1, CLYBL, CMBL, CMC1, CMPK1, CMTR2, CNIH4, CNN3, CNNM3, CNOT3, CNOT6, CNOT6L, CNTNAP3, COBLL1, COIL, COL13A1, COL14A1, COL18A1, COL3A1, COL5A2, COL5A3, COL8A1, COL9A2, COLEC12, COMMD2, COMMD9, COQ6, CORO2B, COX18, CPEB3, CPNE5, CPPED1, CPS1, CPT1A, CREB1, CREBL2, CRIM1, CRISPLD2, CRK, CRLS1, CRY2, CS, CSGALNACT1, CSNK1A1, CSNK1D, CSNK2A1, CSPP1, CTBS, CTDSPL, CTH, CTSF, CTTNBP2NL, CXCL16, CXCL3, CXorf38, CYB5A, CYB5D1, CYB5D2, CYBRD1, CYLD, CYP1A1, CYP1A2, CYP2B6, CYP2U1, CYP4F11, CYP4V2, CYP8B1, CYRIB, DAAM1, DAAM2, DACT2, DBF4, DBN1, DBT, DCAF10, DCAF16, DCAF7, DCAF8, DCTN5, DCTPP1, DDR2, DDX17, DDX19B, DDX5, DEAF1, DECR1, DEGS1, DENND5B, DEPDC7, DERA, DEXI, DGLUCY, DHODH, DHRS3, DHRS4, DHTKD1, DHX40, DHX9, DIABLO, DIAPH1, DICER1, DIP2C, DIPK2B, DIRAS3, DIS3L, DISP1, DKK3, DLC1, DLG1, DLG5, DLX4, DMD, DMGDH, DNA2, DNAJB9, DNAJC10, DNAJC16, DNAJC18, DNAJC19, DNAJC27, DNAJC30, DNAJC9, DNAL1, DNMT1, DNMT3A, DNMT3B, DOCK7, DOT1L, DPY19L1, DPYSL2, DPYSL3, DRC11, DSC2, DSCC1, DSG1, DSTYK, DTWD2, DUSP18, DUSP2, DUSP4, DUT, DYNC1H1, DYNC1LI2, DZIP1L, E2F1, E2F2, E2F3, E2F5, E2F6, E2F8, EBPL, ECHDC1, ECHS1, ECM2, ECSIT, EDA2R, EDC3, EDEM1, EDN1, EEF1A1, EEIG1, EFNA5, EFNB2, EFR3A, EFTUD2, EGFR, EGLN3, EHHADH, EIF1AX, EIF2B3, EIF4A3, EIF4EBP2, EIF5A, EIF6, ELK4, ELL2, ELMO2, ELMOD2, ELOVL1, EMB, EMCN, EMILIN2, EML1, ENAH, ENC1, ENDOD1, ENG, ENTPD1, ENTPD3, ENTPD4, ENTREP1, EP400, EPDR1, EPHA4, EPHX2, EPM2A, EPM2AIP1, EPPK1, EPS15, ERBB3, ERCC4, ERCC6L, ESD, ESPL1, ESR1, ETFA, ETFDH, ETFRF1, ETNK2, ETS1, EWSR1, EXOSC2, EXOSC6, EXPH5, EXT1, EZH1, EZH2, EZR, F2RL1, F5, FAH, FAIM, FAM107A, FAM114A1, FAM117B, FAM120A, FAM13A, FAM167B, FAM171B, FAM89A, FANCI, FARSB, FAS, FASTKD4, FBLN2, FBN1, FBXL18, FBXL5, FBXL8, FBXO21, FBXO28, FBXO3, FBXO31, FBXO7, FBXW7, FCSK, FDXR, FEN1, FERMT1, FERMT2, FERRY3, FEZ2, FGB, FGF1, FGF7, FGFR3, FGFRL1, FGG, FHDC1, FHIP2A, FIG4, FIGN, FITM2, FKBP15, FKBP9, FLNA, FLYWCH1, FMN1, FMO4, FMR1, FN3K, FNIP1, FOXC1, FOXJ3, FOXK2, FOXN3, FOXO1, FRRS1, FSTL3, FTO, FUBP1, FUCA1, FUNDC2, FUT8, FXN, FXYD5, FYCO1, FYN, FZD1, FZD2, FZD7, G6PC1, G6PC3, G6PD, GABARAPL1, GADD45A, GALNT10, GALNT12, GALNT7, GAPDH, GAS1, GAS2L3, GATA6, GBP3, GBP4, GCC1, GCDH, GCLC, GDF11, GEMIN4, GET3, GFOD2, GFPT1, GFPT2, GFRA1, GGA3, GHITM, GIMAP4, GINS2, GJD3, GK5, GLCCI1, GLDN, GLI3, GLIS2, GLO1, GLP2R, GLRX2, GLUL, GLYAT, GMEB1, GMPR, GNA14, GNAI2, GNAQ, GNE, GNG5, GNL3L, GNPDA2, GNPTAB, GNRH1, GNS, GOLGA1, GOLGA3, GOLGA4, GORASP2, GOT2, GP2, GPAM, GPBP1L1, GPC4, GPC6, GPD1, GPM6A, GPR137B, GPR155, GPRC5A, GPS1, GRAMD1B, GRAMD4, GRB10, GRB2, GREB1, GRHL1, GRHPR, GRIN2A, GRK3, GRPEL2, GRPR, GRSF1, GSK3A, GSTK1, GSTM5, GTF2E2, GTF2H2C, GTF2IRD2, GTF3C6, GTPBP10, GULP1, GXYLT1, GYS1, H2AC11, H2AZ1, H2BC5, H3-3A, H3-3B, H4C14, HAAO, HACD4, HADH, HADHB, HAGH, HAND2, HAPSTR1, HARS1, HASPIN, HAUS3, HBEGF, HBP1, HCN4, HDAC1, HDAC4, HDDC2, HECTD1, HERPUD1, HEYL, HGD, HGS, HHIPL1, HIC2, HIF1A, HIF1AN, HIGD1A, HIPK2, HIRIP3, HLA-DRB5, HLA-E, HLA-F, HMGA1, HMGA2, HMGB2, HMGCL, HMGCR, HMGN1, HNF4A, HNRNPA1, HNRNPA2B1, HNRNPA3, HNRNPC, HNRNPL, HNRNPM, HNRNPU, HNRNPUL1, HORMAD2, HOXB9, HOXC4, HOXD1, HPSE, HRAS, HRCT1, HRH1, HS3ST1, HSD11B1, HSD17B10, HSF1, HSP90AA1, HSPA12B, HSPA13, HSPA5, HTRA1, IARS1, ICA1L, ICAM1, ID2, ID4, IDH1, IFFO2, IFRD2, IFT38, IGDCC4, IGF1R, IGF2BP1, IGF2BP3, IGFBP5, IKZF2, IL11, IL17RD, IL1R1, IL2RA, IL6, IL6R, ING1, INSIG1, INSIG2, INTS11, INTS7, IPO9, IQGAP1, IRAG1, IRAK4, IREB2, IRF2, IRGQ, IRS1, IRS2, ISCU, ISG20L2, ITCH, ITGA2, ITGA5, ITGAV, ITGB1, ITGB8, ITM2B, ITM2C, ITPKB, ITPR1, ITPR2, ITPR3, ITPRID2, ITPRIP, IVD, JADE1, JAG1, JAK1, JAM2, JARID2, JMJD1C, JMY, JPH2, KAT2B, KATNAL1, KBTBD6, KBTBD7, KCNB1, KCND3, KCNF1, KCNJ8, KCNK6, KCNMB4, KCNQ3, KCNS3, KCTD10, KCTD12, KCTD15, KCTD21, KDR, KEAP1, KIAA0232, KIAA0513, KIAA1191, KIAA1549, KIF11, KIF14, KIF2C, KIF3B, KIF4A, KIF5C, KLF12, KLF2, KLF4, KLF6, KLF9, KLHDC10, KLHDC3, KLHL11, KLHL15, KLHL18, KLHL20, KLHL24, KLHL30, KLHL32, KLHL36, KLHL8, KLRD1, KMT5C, KPNA2, KRABD2, KRCC1, KRT19, KRT80, L2HGDH, LAMA2, LAMB1, LAMC1, LAPTM4A, LASP1, LATS2, LBP, LCA5, LDHD, LDLR, LEPR, LEPROT, LEPROTL1, LGSN, LHFPL2, LHFPL6, LHPP, LIMCH1, LIMD2, LIN7A, LIN7C, LMCD1, LMLN, LMNB1, LMNB2, LNPEP, LNPK, LOXL2, LPCAT1, LPIN1, LPIN2, LRG1, LRP1, LRP10, LRP11, LRP8, LRPPRC, LRRC1, LRRC20, LRRC47, LRRC55, LRRC8B, LRRC8C, LRRFIP1, LRTOMT, LSAMP, LUZP1, LUZP2, LYRM7, MACIR, MACROH2A1, MAF1, MAFG, MAGEA6, MAGED1, MAGEF1, MAGI1, MAL2, MAN1C1, MAOB, MAP1B, MAP1LC3B, MAP2K4, MAP3K2, MAP3K8, MAP7D1, MAPK8, MAPKAPK2, MAPRE1, MAPRE3, MARCKS, MARCKSL1, MARK2, MAST3, MASTL, MAT1A, MAT2B, MAZ, MBD4, MBLAC2, MCAM, MCCC2, MCF2L2, MCFD2, MCL1, MCM10, MCM2, MCM3, MCM5, MCM6, MCM7, MDFI, MDH2, MDM4, MECP2, MED11, MED22, MEF2D, MET, METRNL, METTL2A, METTL9, MEX3B, MFF, MFN2, MFSD2A, MFSD6, MGAT5, MGST1, MIA2, MIA3, MICAL2, MITD1, MITF, MKI67, MKLN1, MKRN1, MKX, MLX, MLYCD, MMAB, MMADHC, MMP16, MMP7, MMS19, MMUT, MN1, MNT, MOCOS, MOCS2, MON1B, MORC3, MOSMO, MPV17, MPZL1, MRAS, MRE11, MRO, MRPL12, MRPL34, MRPL39, MRPL9, MRPS15, MRPS18B, MRPS24, MRPS33, MRTFB, MSH3, MSI2, MSL3, MSN, MSRB3, MTCH2, MTDH, MTF1, MTFMT, MTHFD1, MTHFD2, MTMR10, MTMR2, MTMR9, MTSS1, MTUS1, MUC1, MX2, MXI1, MYB, MYBL1, MYBL2, MYC, MYD88, MYH11, MYLIP, MYLK, MYO1C, MYO1D, MYO1E, MYO1F, MYO5A, MYORG, NAA40, NAA50, NACA, NAGK, NALCN, NAMPT, NAP1L1, NARF, NASP, NAV1, NAXD, NBEA, NBR1, NCAM1, NCAPD2, NCAPG, NCBP2, NCBP3, NCDN, NCEH1, NCK2, NCOA7, NDFIP1, NDUFA5, NDUFB6, NET1, NFAT5, NFE2L1, NFE2L2, NFIA, NFIB, NFIC, NFKBID, NHERF1, NHERF2, NHS, NIBAN1, NIN, NINJ1, NKD2, NKIRAS1, NKIRAS2, NLE1, NLGN3, NME6, NMNAT2, NNT, NOAZFP, NOL12, NOP2, NOTCH1, NOTCH2, NPEPPS, NPNT, NPR1, NPTX1, NPTXR, NQO2, NR2F6, NR3C1, NR4A1, NRDC, NRIP3, NRM, NRXN3, NSA2, NSF, NT5C2, NTAQ1, NTRK3, NUBPL, NUCLEOLIN, NUDC, NUDT7, NUDT8, NUMBL, NUP50, NUP93, NUPR1, NXN, OAZ2, OCIAD2, ODC1, ODF2L, OGFOD1, OGFRL1, OIP5, OLA1, OMA1, OMD, ONECUT2, ORAI2, ORAI3, OSBP, OSBP2, OSBPL10, OSMR, OSR1, OTUD1, OTULINL, OXA1L, OXNAD1, P2RX3, P3H1, PA2G4, PABIR1, PABPC1, PABPC4, PACSIN1, PAFAH1B1, PAH, PAK1, PAK4, PALLD, PALM2AKAP2, PALS1, PAMR1, PANK1, PAPLN, PAPSS2, PARM1, PARN, PARS2, PARVB, PAX8, PBLD, PBXIP1, PC, PCCA, PCDH19, PCDH7, PCGF3, PCK1, PCLAF, PCSK2, PCTP, PCYOX1, PCYT2, PDE10A, PDE11A, PDE3A, PDE4DIP, PDE7B, PDGFC, PDGFRA, PDGFRB, PDK1, PDK3, PDLIM3, PDP2, PDPN, PDXDC1, PEA15, PEAR1, PEBP1, PEF1, PEG10, PELP1, PER1, PER2, PER3, PFDN1, PFKFB2, PFKP, PFN1, PGBD4, PGK1, PGPEP1, PGRMC1, PHAF1, PHETA2, PHF19, PHF8, PHLDA2, PHLDA3, PHLPP1, PHLPP2, PHTF2, PHYHIP, PI4K2B, PIGS, PIK3R1, PIK3R3, PIP4K2A, PIP5K1C, PITPNA, PITPNC1, PITPNM2, PITPNM3, PKD2, PKIA, PKN1, PKNOX1, PLA2G12A, PLA2G5, PLAG1, PLAGL2, PLAU, PLAUR, PLEKHA2, PLEKHG2, PLEKHG5, PLEKHM1, PLIN3, PLK1, PLPP4, PLRG1, PLXDC2, PLXNA1, PLXNA4, PM20D2, PMAIP1, PMEPA1, PMP22, PNMA1, PNMA8B, PNPLA4, PNPO, POC1A, PODXL, POGK, POGLUT3, POGZ, POLD3, POLD4, POLN, POLR2C, POLR2D, POLR3E, POMGNT1, POMZP3, POR, POU2F1, PPARA, PPARGC1A, PPIC, PPIF, PPIL1, PPL, PPM1D, PPM1L, PPP1CC, PPP1R12A, PPP1R12B, PPP1R2, PPP1R9A, PPP1R9B, PPP2CB, PPTC7, PRDM4, PRDX3, PREB, PRELID2, PRELID3B, PRICKLE1, PRIM1, PRIM2, PRKAB2, PRKACB, PRKAR1A, PRKAR2A, PRKCA, PRKD2, PRKN, PRKRA, PRMT2IP, PRNP, PROS1, PRPF38A, PRR11, PRR5L, PRRG1, PRSS16, PRSS23, PSD3, PSMA5, PSMB5, PSMB9, PSMD14, PSME3, PSMG4, PTAR1, PTCD3, PTEN, PTGER3, PTGFRN, PTGR3, PTGS2, PTK2, PTK7, PTMA, PTP4A1, PTP4A2, PTP4A3, PTPDC1, PTPN14, PTPN4, PTPRB, PTPRE, PTPRG, PTPRN2, PXDN, PYGB, QDPR, QPCTL, QPRT, QSOX1, RAB10, RAB11FIP4, RAB17, RAB22A, RAB23, RAB30, RAB34, RAB5B, RAB5C, RAB6B, RAB8B, RAC1, RADIL, RAE1, RALGAPB, RALGPS2, RALY, RAMAC, RAN, RANBP10, RAPGEF2, RAPH1, RARS1, RASL10B, RASL11B, RASSF2, RASSF8, RAVER1, RAVER2, RB1CC1, RBL1, RBL2, RBM12, RBM19, RBM34, RBM38, RBM8A, RBPJ, RCAN1, RCAN2, RCC1L, RCC2, RCN2, RDH5, REEP5, RETSAT, REXO4, RFC2, RFWD3, RGL1, RGMB, RHBDL2, RHOC, RHOV, RIMKLA, RIMS3, RING1, RMND5A, RNASEH1, RNASEL, RNF11, RNF125, RNF138, RNF167, RNF19B, RNF217, RNF44, RNLS, ROBO4, RORA, RPGRIP1L, RPIA, RPL18A, RPL26, RPL35A, RPL36A, RPL5, RPL7, RPL7A, RPLP0, RPN2, RPP14, RPS2, RPS24, RPS3, RPS4X, RPS6, RPS6KA2, RPS6KA3, RPS6KA4, RPS6KB1, RPS8, RPSA, RPUSD2, RRM2, RRN3, RSPO2, RTN4, RUNDC1, RUNDC3B, RUNX1T1, RUNX3, RUSC1, RUSF1, RUVBL2, SACM1L, SALL1, SALL2, SAMD8, SAP30L, SARAF, SASH1, SAT1, SAT2, SCAMP4, SCARB2, SCML2, SCN7A, SCO1, SCP2, SCRG1, SDHA, SEC11C, SEC23A, SEC23B, SEC24A, SEC24B, SECISBP2L, SEL1L3, SELE, SELENBP1, SEMA3E, SEMA4C, SEMA4D, SEMA6A, SEMA6D, SEMA7A, SENP8, SEPHS2, SERAC1, SERBP1, SERINC1, SERINC3, SERPINA4, SERPINC1, SERPINE1, SERPINE2, SERPING1, SERPINH1, SERTAD4, SESN2, SESN3, SET, SETDB1, SF3B4, SFXN1, SFXN2, SFXN5, SGK3, SGO1, SGPL1, SGPP2, SGSH, SH2B3, SH3BP4, SH3BP5, SH3D19, SH3GL1, SH3GLB1, SH3PXD2A, SHC1, SHC2, SHISA4, SHISA9, SHMT1, SIGLEC14, SIGLEC9, SIK1, SIKE1, SINHCAF, SIRAL2, SIX4, SLAIN2, SLC10A3, SLC15A2, SLC16A10, SLC16A2, SLC16A4, SLC16A7, SLC16A9, SLC1A1, SLC1A2, SLC1A5, SLC22A3, SLC25A10, SLC25A15, SLC25A25, SLC25A26, SLC25A37, SLC25A4, SLC25A42, SLC28A1, SLC29A2, SLC2A3, SLC2A4, SLC30A7, SLC31A1, SLC35D1, SLC35D2, SLC37A3, SLC37A4, SLC38A2, SLC39A8, SLC45A4, SLC46A1, SLC46A3, SLC47A1, SLC4A4, SLC5A3, SLC67A1, SLC71A2, SLC75A1, SLC7A1, SLC7A11, SLC7A6, SLC9A1, SLC9A5, SLCO3A1, SLCO5A1, SLFN5, SMAD5, SMAD6, SMAP2, SMARCA2, SMARCA4, SMARCA5, SMARCC1, SMARCD1, SMG1, SMPDL3B, SMURF2, SNRK, SNRNP200, SNTB2, SNX13, SNX17, SOAT1, SOCS1, SOCS4, SOD2, SORBS2, SORCS2, SORD, SOX4, SOX5, SP1, SP100, SPARC, SPCS1, SPCS3, SPIB, SPPL2A, SPPL3, SPRING1, SPRY1, SPRY4, SPRYD4, SPTBN2, SPTLC1, SQSTM1, SRF, SRGAP1, SRL, SRPK1, SS18L1, SSBP2, SSC5D, SSTR1, SSX2IP, ST3GAL5, ST6GALNAC4, STAMBP, STARD13, STARD3NL, STARD5, STAT2, STAT3, STING1, STK11IP, STK17A, STK17B, STMN3, STRN, STX12, STX1B, STX6, STX7, STXBP2, SUCLG2, SULT1B1, SULT2A1, SUN2, SUOX, SVIL, SYBU, SYK, SYNGR1, SYNJ2BP, SYNRG, SYPL1, SYTL4, TACO1, TAF1D, TAF8, TAF9, TAGLN, TAPT1, TASL, TAX1BP1, TBC1D22B, TBC1D9, TBCA, TBX19, TCEAL1, TCF25, TCF4, TCP1, TDG, TEAD2, TEF, TENT4B, TEP1, TERF1, TERF2, TESK2, TET1, TET3, TFCP2L1, TFPI, TGFB1, TGFB2, TGFBR2, TGFBR3, TGFBRAP1, TGIF1, TGIF2, TGOLN2, THAP12, THAP5, THAP6, THBD, THBS1, THBS2, THOC5, THRA, THRB, TIAL1, TIAM1, TIGAR, TIMM17A, TIMM8A, TIMM9, TIMP3, TK2, TLCD4, TLCD5, TLL1, TLNRD1, TM4SF1, TM4SF5, TM6SF1, TM9SF3, TMBIM6, TMC7, TMCO1, TMEFF1, TMEM100, TMEM101, TMEM119, TMEM127, TMEM131L, TMEM134, TMEM154, TMEM156, TMEM165, TMEM167A, TMEM170B, TMEM184B, TMEM184C, TMEM200A, TMEM41B, TMEM47, TMEM53, TMEM59, TMEM87A, TMEM9B, TMOD2, TMT1A, TMTC2, TNFAIP1, TNFAIP8, TNFRSF10B, TNFRSF11A, TNFRSF21, TNFSF13, TNFSF13B, TNFSF9, TNIP1, TNRC6A, TNS1, TOMM20, TOMM5, TOPORS, TOX, TP53, TPCN1, TPD52L2, TPK1, TPM3, TPM4, TPPP3, TPRG1L, TRAF3IP2, TRAFD1, TRAM1, TRAPPC14, TRAPPC9, TRIM2, TRIM23, TRIM35, TRIM36, TRIM4, TRIM59, TRIM65, TRPM7, TRPV2, TSC22D3, TSKU, TSLIG1, TSLIG3A, TSPAN1, TTC33, TTC38, TTC9, TTLL1, TTLL11, TUBB2A, TUBB3, TUBD1, TUT7, TXK, TYMS, UBA2, UBA6, UBAP2, UBASH3B, UBB, UBC, UBE2D1, UBE2D3, UBE2H, UBE2L3, UBE2V1, UBE2Z, UBE3C, UBR3, UBXN1, UBXN2A, UCK2, UGT2B4, UHRF1, UNC13A, UNC5B, UQCRQ, USP2, USP22, USP38, USP39, USP47, USP53, UST, VAMP3, VANGL1, VAPA, VASH1, VASP, VAV3, VCAN, VCF1, VEGFD, VGLL3, VGLL4, VHL, VLDLR, VMA21, VPS13C, VPS13D, VPS26C, VPS33A, VPS35L, VPS37B, VPS4B, VPS53, VSIG1, VSIG2, VSNL1, WAPL, WASF1, WBP2, WDR26, WDR4, WDR47, WDR7, WLS, WNK3, WNT10B, WNT2B, WSB1, WT1, WWC1, WWC2, WWC3, XIAP, XKR6, XPC, XPO6, XRCC1, XRCC6, YKT6, YOD1, YTHDF1, YWHAB, YWHAE, YWHAZ, ZBTB37, ZBTB4, ZBTB5, ZBTB7A, ZBTB7B, ZBTB7C, ZBTB8A, ZC3H12C, ZCCHC24, ZCCHC9, ZDBF2, ZDHHC20, ZDHHC7, ZFAND5, ZFP1, ZFP14, ZFP82, ZFYVE21, ZFYVE27, ZFYVE9, ZHX3, ZIC5, ZMAT3, ZMYND11, ZNF107, ZNF114, ZNF154, ZNF160, ZNF23, ZNF267, ZNF28, ZNF283, ZNF317, ZNF347, ZNF385A, ZNF398, ZNF415, ZNF431, ZNF503, ZNF525, ZNF526, ZNF546, ZNF561, ZNF562, ZNF566, ZNF576, ZNF581, ZNF589, ZNF618, ZNF652, ZNF680, ZNF71, ZNF711, ZNF738, ZNF770, ZNF841, ZNF93, ZNFX1, ZRANB1, ZSWIM1, ZSWIM4, ZWILCH, ZYG11B
Column: aging-12-104047-s002.xlsx-Table_S1D_-_correlated_microRNA-Unnamed_1
Caption: methylated genes, 196 differentially expressed microRNAs, 121 transcription factors, and 76 HCC associated genes (**Supplementary Table 1**)

Genes (69): ACVR2A, ADH1B, ADRA1A, ALB, APOB, ARID1A, ARID2, ASH1L, ASPM, ATM, ATP10B, AXIN1, BAP1, BRD7, CCND1, CCNE1, CDKN1A, CDKN2A, CDKN2B, CPS1, CTNNB1, CYP2E1, DMD, DOCK2, DST, ERGIC1, FAT4, FCRL1, FGF19, FOXP1, FRAS1, G6PC1, HNF1A, HNF4A, HNRNPA2B1, IRF2, JAK3, KEAP1, KMT2B, LRP1B, MACROD2, MAP1B, MAP2K3, MEN1, MET, MTAP, MYC, NAV3, NCOR1, NFE2L2, NSMCE2, PEG3, PTEN, PTPN3, PTPRB, RB1, RPL22, RPS6KA3, SETDB1, SRCAP, SYNE2, TBL1XR1, TERT, TP53, TSC1, TSC2, TTC28, VEGFA, WDTC1
Column: aging-12-104047-s002.xlsx-Table_S1E_-_literature_genes-Supplemental_Table_1E_HCC_Cancer_genes_from_literature_collection
Caption: methylated genes, 196 differentially expressed microRNAs, 121 transcription factors, and 76 HCC associated genes (**Supplementary Table 1**)

Paper: PMC7762459
